Paper: PMC8398778
Gene lists read by software from the paper's tables and supplementary files (Rummagene). Names were converted to human gene symbols, whatever the organism studied; row order is not kept.

Column: jpm-11-00710.nxml--Gene
Caption: In humans, there are four genes that code for folate receptors (see **Table 1**)  Summary of folate transportersFOLR1FOLR2FOLR3FOLR4SLC19A1SLC46A1
Genes (6): IZUMO1R FOLR1 FOLR3 SLC46A1 SLC19A1 FOLR2
